Paper: PMC12376731
Gene lists read by software from the paper's tables and supplementary files (Rummagene). Names were converted to human gene symbols, whatever the organism studied; row order is not kept.

Column: 12967_2025_6955_MOESM1_ESM.docx-3-Gene_name
Genes (42): ACTBL2, ARL14, ATF3, BEST1, BPIFC, CCDC80, CLDN6, CLTRN, CXCL8, DDR2, FOS, FOSB, FRG2, GADD45B, GAST, GOLGA6A, GPC5, GRIK5, H2AC19, HDAC9, IGFL3, IL24, IL33R, ITGAM, KRTAP3-1, MYPN, NPPB, RASD1, RFPL4A, RFPL4AL1, RNF148, RPL3L, SERPINB2, SLAMF7, SPANXN5, SYT16, TAF11L11, TEX14, TRIM43B, USP17L2, USP17L7, USP17L8

Column: 12967_2025_6955_MOESM1_ESM.docx-3-Gene_id
Genes (41): ACTBL2, ARL14, ATF3, BEST1, BPIFC, CCDC80, CLDN6, CLTRN, CXCL8, DDR2, FOS, FOSB, FRG2, GADD45B, GAST, GOLGA6A, GPC5, GRIK5, HDAC9, IGFL3, IL24, IL33R, ITGAM, KRTAP3-1, MYPN, NPPB, RASD1, RFPL4A, RFPL4AL1, RNF148, RPL3L, SERPINB2, SLAMF7, SPANXN5, SYT16, TAF11L11, TEX14, TRIM43B, USP17L2, USP17L7, USP17L8
